Paper: PMC9097539
Source: Rummagene, which extracts columns of genes from supplementary tables. Genes are given as human symbols even where the study used another organism, and not in the table's order.

Column: fneur-13-872927.nxml--Unnamed_0; fneur-13-872927.nxml--Unnamed_1
Caption: identified in 27/52 (51.9%) patients with clinically suspected HSPs by the genetic testing strategy (**Table 1**)  Genetic causes of the solved cases with clinically suspected hereditary spastic paraplegiaSPASTATP13A2NIPA1WASHC5SPG11ZFYVE26CYP7B1ATXN3TBPAFG3L2
Genes (10): SPG11, TBP, NIPA1, CYP7B1, AFG3L2, ATP13A2, WASHC5, SPAST, ATXN3, ZFYVE26
